Source: Rummagene, which extracts columns of genes from supplementary tables. Genes are given as human symbols even where the study used another organism, and not in the table's order.

Genes (7): A2M, AFP, SERPINA1, SERPINA7, SHBG, TF, TG
Column: pone.0028718.pdf-0-Unnamed_0

Paper: PMC3243671
